Gene lists read by software from the paper's tables and supplementary files (Rummagene). Names were converted to human gene symbols, whatever the organism studied; row order is not kept.

Genes (6): FZD4, KIF11, LRP5, NDP, TSPAN12, ZNF408
Column: 12886_2022_Article_2522.nxml--Gene
Caption: for the highest percentage of 27.7% and NDP mutation accounts for the minority of **4**  The relation between prognosis and geneEyesLRP5FZD4KIF11NDPTSPAN12ZNF408

Paper: PMC9347171
